Paper: PMC7353689
Gene lists read by software from the paper's tables and supplementary files (Rummagene). Names were converted to human gene symbols, whatever the organism studied; row order is not kept.

Column: 43008_2020_Article_33.nxml--Acronym
Caption: such as the intergenic spacer (IGS), β-tubulin II (TUB2), DNA-directed RNA polymerase II largest (RPB**1**)  DNA Barcoding markers proposed for fungi, their recommended nomenclature and selected examples (see also Stielow et al. 2015; Xu 2016)ITSIGSTUB2RPB1RPB2TEF1LNS2PGKTOP1COX1COX2
Genes (7): TOP1 MT-CO1 USP7 MT-CO2 POLR2A POLR2B CUBN
